Source: Rummagene, which extracts columns of genes from supplementary tables. Genes are given as human symbols even where the study used another organism, and not in the table's order.

Genes (12): MMP3, SOX9, ADAMTS4, COL1A1, KRT19, COL2A1, TBXT, EIF2B1, MT-CO2, MRPL19, EGR1, VCAN
Column: 12891_2016_Article_979.nxml--Symbol
Caption: mix plus for SYBR® Green (Eurogentec). Validated primer sets used are depicted in Table **1**  rtPCR primer sets for gene expression measurementsADAMTS4COL1A1COL2A1COX2EGR1KRT19MMP3SOX9TTNFαVCANβACTCYCLOEIF2B1MRPL19

Paper: PMC4791893
